Gene lists read by software from the paper's tables and supplementary files (Rummagene). Names were converted to human gene symbols, whatever the organism studied; row order is not kept.

Genes (39): ABCC6 AIFM2 AKR7A3 ANGPTL6 BIRC3 BPHL CLXN DCP2 DEGS1 DKK3 EDARADD IL1B INCENP KCNQ1 MDGA1 MMP28 MYRIP NADK2 NCKAP1 NDUFC2 NPY1R OBSCN OPRM1 PKP3 PLB1 PRNP PSMD4 PTPRA QTGAL RSPO3 SERPINB8 SIRT3 TDRD9 TMEM176A TMEM42 TUBB6 VAT1L YWHAB ZNF706
Column: HBM-46-e70119-s001.xlsx-Table_S9-Unnamed_1

Genes (73): APOE BBOX1 BIRC3 CHRDL1 CLDN10 CLU CNN3 CPE DCP2 DNAH2 DPYD DPYSL3 ECHDC3 EDNRB EFEMP1 EFEMP2 ELL3 ENDOU ETNPPL EYA2 FADS3 FGGY GNAI2 GPC4 HMGCL HSD17B6 INCENP KCNA5 KCNN3 KLK10 LMAN2L LRRC36 MAPK3 MR1 MT2A NISCH NOVA2 NR2E1 OPRK1 PAMR1 PAX6 PBXIP1 PCBP3 PCSK5 PDGFC PEG10 POLR2G PRSS23 PTPRZ1 PYCR1 RIPK2 RRAS2 RSU1 SCGN SCPEP1 SELENBP1 SERP1 SLCO1C1 SNTB1 SNTG2 TAF10 TMEM164 TMEM176B TNIK TRIM27 TRIM68 TUBB2B TUBB6 UBE2L6 WFS1 WIF1 ZC3HAV1 ZNF350
Column: HBM-46-e70119-s001.xlsx-Table_S9-Unnamed_2

Genes (126): ABI1 ADCY2 AKAP8 AKR1C3 AKR7A2 AKR7A3 APOE ARHGEF28 ATP2B4 BBOX1 BIRC3 C1QB C1R CD63 CHRDL1 CHST1 CHST15 CLDN10 CLU CNN3 CPE CSGALNACT1 CTR9 DCP2 DDAH1 DENND2B DNAH2 DPYD DPYSL2 DPYSL3 ECHDC3 EDNRB EFEMP1 ELL3 ENDOU ENO1 ETNPPL FABP7 FADS3 FAH FCGBP FGGY FILIP1L FTH1 GABRB1 GDF10 GPC4 GPM6B GPRIN2 GRB14 GSTM3 HGF HMGCL HSD17B6 IL13RA2 IL1B IL33 KCNA5 KCNN3 KLHL2 LMAN2L LRRC2 LYN MAOB MAPK3 ME2 MMP28 MOXD1 MR1 MT2A NISCH NR2E1 NUDT11 NUPR1 OBSCN OPRK1 PAMR1 PAX6 PBXIP1 PDGFC PEA15 PEG10 PKIA PKP3 PNPLA3 POLR2G PPIL6 PRSS23 PTPRZ1 RAP2B RASL11B RGL1 RHBDF2 ROBO1 SCN9A SELENBP1 SERP1 SERPINB8 SF3B3 SLA SLC2A5 SLCO1C1 SMAD2 SNTG2 SOX5 TAF10 TLR2 TMEM164 TMEM176A TMEM176B TNIK TPST1 TRIM27 TRIM68 TUBB2B TUBB6 UBE2L6 UMPS VSIG4 WFDC1 WFS1 WIF1 YPEL1 ZBTB44 ZC3HAV1 ZNF350
Column: HBM-46-e70119-s001.xlsx-Table_S9-Unnamed_3

Genes (47): ABCC6 AIFM2 AKR7A3 ANGPTL6 BIRC3 BPHL CC2D2B CHRM2 CLXN DCP2 DEGS1 DKK3 EDARADD GPR155 IL1B INCENP KCNQ1 MDGA1 MMP28 MYRIP NADK2 NCKAP1 NDUFC2 NPY1R OBSCN OPRM1 OVOL2 PDE1A PIGV PKP3 PLB1 PRNP PSMD4 PTPRA QTGAL RPH3AL RSPO3 SERPINB8 SIRT3 TDRD9 TMEM176A TMEM42 TSPAN2 TUBB6 VAT1L YWHAB ZNF706
Column: HBM-46-e70119-s001.xlsx-Table_S10-Unnamed_1

Genes (93): APOE AQP4 BBOX1 BIRC3 CARHSP1 CHRDL1 CLU CNN3 CPE CRAT DCP2 DNAH2 DPYD DPYSL3 ECHDC3 EDNRB EFEMP1 EFEMP2 ELL3 ENDOU ETNPPL EYA2 FADS3 FAM184A FGGY GNAI2 GNG12 GPC4 HEBP1 HMGCL HSD17B6 INCENP KCNA5 KCNN3 KLK10 LMAN2L LRRC36 MAPK3 MEAK7 MIIP MR1 MT1E MT1G MT2A MYH15 NISCH NOVA2 NR2E1 OPRK1 PAMR1 PAX6 PBXIP1 PCBP3 PCSK5 PDGFC PEG10 PNP POLR2G PPARG PRSS23 PTPRZ1 PYCR1 RAB31 RAVER2 RGS20 RIPK2 RRAS2 RSU1 SCGN SCPEP1 SELENBP1 SERP1 SLC1A4 SLCO1C1 SMG8 SNAI2 SNTB1 SNTG2 TAF10 TMEM164 TMEM176B TMEM255A TNIK TRIM24 TRIM27 TTYH1 TUBB6 UBE2L6 WDR25 WFS1 WIF1 ZC3HAV1 ZNF350
Column: HBM-46-e70119-s001.xlsx-Table_S10-Unnamed_2

Genes (154): ABI1 ADCY2 AKAP8 AKR1C3 AKR7A2 AKR7A3 APOE AQP4 ARHGEF28 ATP2B4 BBOX1 BIRC3 C1QB C1R CA8 CARHSP1 CD58 CD63 CHRDL1 CHST1 CHST15 CLU CNN3 CPE CSGALNACT1 CTR9 DCP2 DDAH1 DENND2B DNAH2 DPYD DPYSL2 DPYSL3 ECHDC3 EDNRB EFEMP1 ELL3 ENDOU ENO1 ETNPPL FABP7 FADS3 FAH FCGBP FCGR3A FGGY FILIP1L FTH1 GABRB1 GDF10 GNG12 GPC4 GPM6B GPR88 GPRIN2 GRB14 GSTM3 GYG2 HGF HMGCL HSD17B6 HSP90B1 IL13RA2 IL1B IL33 KCNA5 KCNN3 KCTD15 KLHL2 LMAN2L LRRC2 LYN MAOB MAPK3 ME2 MMP28 MOXD1 MR1 MT1E MT1G MT2A NISCH NR2E1 NUDT11 NUPR1 OBSCN OPRK1 PAMR1 PAX6 PBXIP1 PDGFC PDZD2 PEA15 PEG10 PIGV PKIA PKP3 PNP PNPLA3 POLR2G PPARG PPIL6 PRSS23 PTPRZ1 RAB31 RAP2B RASL11B RAVER2 RGL1 RGS20 RHBDF2 RIT1 ROBO1 RPL27 SCN9A SELENBP1 SERP1 SERPINB8 SF3B3 SH3GLB1 SLA SLC1A4 SLC27A3 SLC2A5 SLC35F2 SLCO1C1 SMAD2 SMG8 SNTG2 SOX5 SPRY1 TAF10 TIMP1 TLR2 TMEM164 TMEM176A TMEM176B TNIK TPST1 TRIM24 TRIM27 TSPAN2 TTYH1 TUBB6 UBE2L6 UMPS VSIG4 WFDC1 WFS1 WIF1 YPEL1 ZBTB44 ZC3HAV1 ZNF350
Column: HBM-46-e70119-s001.xlsx-Table_S10-Unnamed_3

Paper: PMC11712197
